Source: Rummagene, which extracts columns of genes from supplementary tables. Genes are given as human symbols even where the study used another organism, and not in the table's order.

Genes (285): SNCAIP, SOX2, SULF1, GPR15LG, FSCN1, SH3PXD2B, TM4SF1, MXRA5, FXYD3, ABCA12, EVPL, CXADR, SERPINB7, DSC2, SFRP1, COL4A5, LRIG3, MMP14, HTRA3, POSTN, A2M, CCL20, MCEMP1, MACROD2, OSBPL10, SERPINB3, CXCL14, PTPRZ1, YAP1, B3GNT5, GALM, CA12, KRT75, TMEM47, SPRR1A, ARHGAP29, LAMA3, CAMSAP3, CLDN4, LIFR, POU5F2, INHBA, SPRR2B, HES2, LAMA4, ST6GALNAC2, IRX3, DSG2, FGFR3, DMKN, S100A14, TACC2, GRHL1, HSPB8, GNG12, IGSF3, CNTNAP3, KRT80, GRHL3, ZNF750, BICDL2, DUT, CDH1, TMPRSS4, ESRP2, ENAH, GNG8, MMP2, CALB2, NSMCE4A, VSNL1, ARID3A, PPP2R2C, TSKU, CRYAB, EHF, OSMR, NES, SFN, FOXE1, BGN, CIRSR, KLK7, TBX2, SACK1C, RHOJ, IL1R1, COL1A2, MMP3, CLCA2, CHMP4A, IL2RB, C14orf132, KLK1, MET, RHOV, JAG1, ITGB6, GBP6, PHF24, NOCT, SLC12A1, PLB1, ADGRF4, KIRREL1, ZNF600, MYL12B, PLA2G4F, PTHLH, CDH11, IL1A, MMP8, LUM, SPARCL1, KLF5, RNASE2, BRD3, SMS, KRT5, EMP2, ATP1B1, TNS4, PKP1, IL36RN, VSIG10, CERS3, CCL5, RASSF9, GRHL2, CTSG, CD276, COL1A1, AAK1, EPCAM, ASPHD1, LAMB1, KLK11, DYSF, FERMT1, SERPINB2, DIO2, CCN2, CLDN1, KDR, ADAMTS9, SMARCA1, MYO1B, PALMD, SPRR2A, SERPINB4, HEPHL1, PPL, PITX1, LYPD3, TENM2, GJB6, LCN8, TSHZ2, AKR1B10, BNC1, LRATD1, KCNE1, WNT5A, TACSTD2, FAT1, GPC1, GJA1, TGM3, TEAD1, FOXQ1, TCEAL9, ADGRL2, COXFA4L2, MAGEA6, ISLR, PERP, PDLIM4, A2ML1, LY6D, PLAT, HAS3, KRT15, ATP8B1, DSG3, SBSN, RNF152, GPR87, RFX2, HR, RNASE3, C1S, DCN, C6orf132, PLA2G4E, ANTXR1, RAB25, DSP, S100A16, SH3RF2, TP63, KLK8, RBP1, FAT2, IGF2, COL12A1, ANO1, TCIM, ITGB4, TMPRSS11D, CCN1, SOX9, SACK1B, SACK1A, PIR, QPCT, CPE, EGFR, DEFA4, CDH3, APOLD1, PRRX1, TINAGL1, RND3, SNAI2, RHCG, KRTDAP, HSPA4L, GJB3, DSC3, NECTIN4, BCAM, COL3A1, TNC, NPNT, IGFBP5, TRAF4, ADH1C, KLHL8, EFEMP1, TYMS, SHANK2, MPZL2, FRMD6, GSDMC, NOTCH3, FBXW7, PDPN, KRT14, CXCL12, KIAA1217, CNN3, SERPINB13, LAMB3, ADARB2, DUS3L, ALDH3A1, NOP16, SPRR2G, FBLIM1, S100A2, MAOA, IL36G, BDKRB2, GNAQ, SLC1A3, KRT6B, CHST3, EMC3, F3, TGFA, TMEM243, ANGPTL2, SPRR2E, NCKAP5, ESRP1, F2RL1, TECPR2, NPRL2, COL4A1, PRRG4, GPNMB, ZBTB20, FKBP9, TFAP2C, MORN2
Column: etat-04-1002143_sup_1.xlsx-Table_S1-All_DEG_FDR_0_05

Genes (298): TMPRSS4, CHST3, CXCL12, PDLIM4, MT-CYB, MET, LRATD1, ADGRL2, HEPHL1, CALB2, NPNT, RFX2, COL3A1, FXYD3, SPARCL1, TYMS, MXRA5, TP63, ITGB6, SPRR2E, NES, MCEMP1, MPZL2, C6orf132, CIRSR, GALM, S100A16, SACK1B, IL1A, SPRR2G, POU5F2, KLHL8, HTRA3, CPE, TM4SF1, PLAT, PLA2G4E, HR, FOXE1, S100A14, MMP3, IGSF3, BRD3, TCEAL9, GRHL2, COL1A1, CCN1, MT-ND1, SOX2, MACROD2, RHCG, MYL12B, NOCT, NSMCE4A, ARID3A, LRIG3, DMKN, ATP1B1, EGFR, SMARCA1, AKR1B10, LYPD3, MT-ATP6, LUM, SLC12A1, POSTN, GJA1, VSNL1, EVPL, RNASE3, CDH3, COL12A1, IGFBP5, TFAP2C, RNF152, IGF2, LAMB3, DUT, MT-ND5, TGM3, CCL20, CLCA2, CAMSAP3, TMEM243, SBSN, TRAF4, DYSF, HAS3, GNG8, SERPINB4, GPC1, SMS, ZNF750, KRT6B, NOP16, CD276, ARHGAP29, KIRREL1, MORN2, INHBA, TINAGL1, CNN3, TECPR2, KLK7, TMEM47, KDR, RBP1, KCNE1, CDH11, TGFA, RAB25, CRYAB, ALDH3A1, SLC1A3, MT-ND6, GNAQ, RHOV, PHF24, KRT80, GPR87, SFRP1, SPRR2B, CERS3, MT-ND3, KLK8, TSKU, CDH1, IL2RB, PALMD, LAMB1, MMP14, BICDL2, LAMA3, SH3PXD2B, PTPRZ1, TCIM, MMP8, SH3RF2, COL4A1, ADH1C, CXCL14, OSMR, MAGEA6, SOX9, PITX1, PLA2G4F, PKP1, PRRX1, ADAMTS9, WNT5A, CLDN1, GRHL1, EMP2, BCAM, A2M, NPRL2, KLK11, S100A2, IL36G, DSG3, KRT5, ST6GALNAC2, TSHZ2, TENM2, JAG1, DSG2, PTHLH, KRT75, RND3, C1S, PLB1, CHMP4A, KLF5, EMC3, CTSG, FERMT1, GRHL3, F3, FAT2, SERPINB13, SPRR2A, IL36RN, GSDMC, DSC2, FBXW7, NECTIN4, PRRG4, RHOJ, COL4A5, SHANK2, CLDN4, BDKRB2, ANTXR1, B3GNT5, SFN, MYO1B, C14orf132, TNS4, PERP, NOTCH3, NCKAP5, CA12, GNG12, ANGPTL2, HES2, PPP2R2C, LIFR, ANO1, ISLR, ADGRF4, CCL5, SNAI2, SULF1, PIR, RASSF9, ITGB4, ADARB2, ABCA12, OSBPL10, TEAD1, COL1A2, IRX3, DSC3, EFEMP1, FOXQ1, AAK1, TACSTD2, ESRP2, CXADR, APOLD1, VSIG10, LAMA4, DCN, F2RL1, ZNF600, GJB6, ASPHD1, TMPRSS11D, FRMD6, EPCAM, ZBTB20, MT-ND4, SPRR1A, GJB3, RNASE2, KLK1, MT-CO1, A2ML1, MT-ND4L, TBX2, IL1R1, KRT14, ESRP1, DSP, EHF, SNCAIP, CNTNAP3, SERPINB7, COXFA4L2, HSPB8, KRTDAP, BNC1, FSCN1, MT-ATP8, GBP6, SACK1A, CCN2, HSPA4L, YAP1, QPCT, LY6D, DEFA4, MAOA, MMP2, SERPINB3, TACC2, PDPN, KRT15, DIO2, GPNMB, TNC, FBLIM1, FGFR3, SERPINB2, MT-CO2, MT-CO3, ATP8B1, MT-ND2, ENAH, GPR15LG, SACK1C, PPL, DUS3L, BGN, FKBP9, LCN8, FAT1, KIAA1217
Column: etat-04-1002143_sup_1.xlsx-Table_S1-Unnamed_1

Genes (272): CHMP4A, TEAD1, ADAMTS9, KLF5, FGFR3, SOX9, ABCA12, KLK7, PRRG4, CXCL14, LIFR, CNN3, PALMD, RASSF9, IGFBP5, CD276, CLDN1, IRX3, SNAI2, VSNL1, ALDH3A1, ADGRF4, ANTXR1, GJA1, KRT6B, GNG12, DSG3, CDH1, PLB1, TMPRSS11D, HSPA4L, PLA2G4E, AAK1, CDH11, ASPHD1, SACK1C, SERPINB7, PIR, LRATD1, RHOJ, ARHGAP29, COL3A1, PHF24, MAGEA6, RND3, DEFA4, SFRP1, HAS3, EGFR, MMP14, YAP1, EMP2, BNC1, ITGB6, TMPRSS4, APOLD1, MCEMP1, LAMA4, CHST3, ATP8B1, TCIM, C1S, TGM3, HSPB8, MYO1B, CLDN4, PDPN, PLA2G4F, IL36RN, GRHL1, KLHL8, CCN2, EFEMP1, GNG8, JAG1, SHANK2, EVPL, RNASE3, GBP6, MAOA, TMEM47, GALM, PKP1, BICDL2, MYL12B, NPNT, F3, DSC2, TGFA, EPCAM, LY6D, KLK8, ANGPTL2, COL4A1, NES, NOTCH3, CNTNAP3, S100A14, SERPINB3, AKR1B10, GJB3, ESRP2, LAMA3, HEPHL1, SH3PXD2B, SERPINB13, TM4SF1, FKBP9, FXYD3, GPC1, TMEM243, BRD3, SPARCL1, TYMS, MET, TACSTD2, OSMR, LAMB3, TCEAL9, COL1A1, PPP2R2C, S100A2, TFAP2C, DCN, CIRSR, MMP3, CCL5, SACK1B, BDKRB2, GRHL3, TSHZ2, CA12, HR, KRT5, FOXQ1, NECTIN4, SNCAIP, EHF, COXFA4L2, IGF2, GPNMB, TACC2, CXCL12, CLCA2, LUM, RNASE2, KRT15, FBLIM1, CPE, C6orf132, CTSG, DIO2, IL36G, TINAGL1, GPR15LG, RHOV, TENM2, LAMB1, KRT75, ATP1B1, SULF1, A2M, COL12A1, SERPINB4, TP63, SMS, POSTN, SLC1A3, PLAT, IL1A, HTRA3, GNAQ, DSC3, MMP8, KRT80, MORN2, SPRR2A, FAT2, COL4A5, RBP1, FRMD6, VSIG10, TSKU, ENAH, IL1R1, KLK11, FOXE1, FSCN1, A2ML1, SPRR2B, IGSF3, SH3RF2, PTPRZ1, WNT5A, PTHLH, RFX2, FERMT1, DSP, ST6GALNAC2, GPR87, SERPINB2, SLC12A1, KDR, ADH1C, SACK1A, ISLR, KIRREL1, ZBTB20, DYSF, MXRA5, KRTDAP, LYPD3, EMC3, LRIG3, BCAM, TBX2, ARID3A, CDH3, FBXW7, PERP, CCN1, ANO1, SOX2, CALB2, PDLIM4, MMP2, QPCT, MPZL2, CXADR, SMARCA1, CAMSAP3, ZNF750, B3GNT5, PPL, FAT1, ESRP1, GJB6, COL1A2, CRYAB, SBSN, SPRR2G, ADGRL2, KRT14, NCKAP5, PITX1, INHBA, S100A16, RNF152, SFN, POU5F2, PRRX1, CCL20, KCNE1, KIAA1217, TNS4, DMKN, F2RL1, HES2, C14orf132, GSDMC, RAB25, RHCG, DSG2, ITGB4, BGN, NOCT, SPRR2E, TECPR2, GRHL2, TNC, CERS3, SPRR1A
Column: etat-04-1002143_sup_1.xlsx-Table_S2-Upregulated_in_tumor_platelets

Genes (285): TP63, GRHL3, IRX3, B3GNT5, DYSF, KLF5, RNASE2, SULF1, CRYAB, GPR87, TNS4, YAP1, CHST3, POSTN, TNC, SERPINB13, ST6GALNAC2, MMP8, SOX9, CD276, LAMA3, CCN2, ADH1C, SERPINB2, FBXW7, SPRR2A, RND3, LRIG3, CLDN1, EVPL, COL4A5, WNT5A, DSC3, APOLD1, SERPINB3, FBLIM1, LAMB1, EGFR, PTHLH, MT-ND3, TMPRSS11D, TFAP2C, EMP2, PDPN, ATP8B1, MT-CO1, MMP2, TGFA, IL36G, A2ML1, BICDL2, BNC1, HR, NPNT, BDKRB2, MT-CYB, KIAA1217, FERMT1, CLCA2, CHMP4A, ZNF750, GRHL1, CLDN4, NOCT, RNF152, DSC2, FOXE1, VSIG10, FOXQ1, MT-ND2, PPL, ATP1B1, MYL12B, EMC3, MT-ND4L, TACSTD2, RAB25, SPRR2B, GPC1, IGF2, LRATD1, RHCG, COL3A1, LYPD3, IGSF3, PRRG4, HES2, C14orf132, KLK11, ANGPTL2, CA12, SACK1C, JAG1, VSNL1, SFN, SPRR2E, FGFR3, ESRP2, ENAH, C1S, TCIM, PLAT, ESRP1, OSMR, GPNMB, ABCA12, TGM3, AAK1, BGN, SACK1B, CCN1, FAT1, BCAM, GNAQ, MT-CO3, COL1A2, MT-ND6, TACC2, DMKN, KRT15, TMEM47, NES, PRRX1, SMARCA1, GNG12, TMEM243, SOX2, CAMSAP3, MT-CO2, CDH11, TCEAL9, KLK7, ARID3A, MT-ND1, TBX2, EFEMP1, SHANK2, TSHZ2, TM4SF1, SPARCL1, TEAD1, CXADR, SH3RF2, GJB3, FXYD3, DIO2, FSCN1, PPP2R2C, MXRA5, COL12A1, S100A14, TSKU, MAOA, KRT14, S100A16, MCEMP1, ANO1, HSPA4L, PERP, IL36RN, ADAMTS9, GPR15LG, ISLR, PLA2G4E, SMS, DEFA4, MMP14, ITGB6, TINAGL1, NECTIN4, S100A2, SNAI2, CTSG, ASPHD1, ANTXR1, CIRSR, COXFA4L2, TMPRSS4, FAT2, NCKAP5, COL4A1, PDLIM4, CNTNAP3, GSDMC, COL1A1, ARHGAP29, LIFR, IGFBP5, KRT75, TENM2, MT-ATP6, RHOV, SH3PXD2B, MT-ND4, KCNE1, A2M, QPCT, GALM, KRT5, GNG8, SACK1A, DCN, PITX1, SPRR2G, CDH1, GJA1, DSP, PLA2G4F, CXCL14, INHBA, LY6D, TYMS, RBP1, LAMA4, DSG2, LUM, SNCAIP, CXCL12, F2RL1, MET, GRHL2, SLC1A3, PIR, DSG3, EPCAM, SBSN, PHF24, MPZL2, FKBP9, MYO1B, C6orf132, HAS3, LAMB3, HTRA3, MT-ATP8, POU5F2, KDR, F3, KLHL8, RFX2, SERPINB7, RASSF9, GJB6, MAGEA6, PTPRZ1, ITGB4, GBP6, RNASE3, BRD3, SPRR1A, IL1R1, CCL5, CCL20, SERPINB4, CPE, CERS3, AKR1B10, RHOJ, CDH3, ADGRL2, KIRREL1, EHF, MORN2, PLB1, CNN3, IL1A, SFRP1, NOTCH3, KLK8, KRT6B, ADGRF4, SLC12A1, CALB2, HSPB8, KRT80, PKP1, TECPR2, KRTDAP, FRMD6, ALDH3A1, PALMD, ZBTB20, MT-ND5, HEPHL1, MMP3
Column: etat-04-1002143_sup_1.xlsx-Table_S2-Unnamed_1

Genes (242): RHCG, LY6D, LIFR, MYO1B, CXCL14, DSP, A2ML1, MAOA, CCN1, TCEAL9, TENM2, GSDMC, TEAD1, SOX9, IRX3, TBX2, SERPINB2, FXYD3, CERS3, CA12, MYL12B, CCL20, SH3RF2, S100A2, PPL, C6orf132, PDPN, DSG2, KRT15, PITX1, SPRR1A, CALB2, LAMA4, SBSN, CXCL12, LAMA3, F3, FERMT1, KRT80, WNT5A, ISLR, SERPINB4, FKBP9, SMARCA1, ABCA12, CAMSAP3, VSIG10, IGFBP5, SERPINB7, KRT75, GPR15LG, PTPRZ1, LRATD1, SPRR2A, RAB25, GJB6, SPRR2G, LUM, TNC, IGSF3, FOXQ1, S100A16, KLK11, SERPINB3, MPZL2, TFAP2C, BICDL2, APOLD1, SHANK2, LYPD3, ANO1, PTHLH, TM4SF1, EGFR, TMEM47, MET, EPCAM, OSMR, IL1R1, BDKRB2, FBLIM1, HEPHL1, PIR, ITGB4, ASPHD1, TSKU, CLCA2, CCN2, GRHL2, JAG1, PLAT, ADGRF4, POSTN, MXRA5, ADGRL2, HAS3, MAGEA6, CLDN1, PERP, LAMB3, PLA2G4F, B3GNT5, BGN, FAT2, SPARCL1, ATP8B1, KDR, MORN2, COL4A5, COL12A1, COL3A1, NCKAP5, DSC2, SH3PXD2B, PLA2G4E, DMKN, DSG3, KIRREL1, KRT14, RNF152, KLK8, RHOV, PRRG4, TGFA, RHOJ, GPNMB, FSCN1, MMP3, ESRP2, FGFR3, C14orf132, SPRR2E, ZNF750, FAT1, SNCAIP, ARHGAP29, ESRP1, NOTCH3, CDH3, S100A14, EMP2, HSPB8, KRT6B, TACSTD2, ADAMTS9, NOCT, IGF2, RND3, COL4A1, TGM3, SULF1, ENAH, YAP1, ANGPTL2, ADH1C, HES2, NES, GPC1, HTRA3, RBP1, ITGB6, GRHL1, PALMD, CNN3, GJB3, PKP1, KRT5, VSNL1, DSC3, CXADR, PDLIM4, NECTIN4, MMP14, TINAGL1, KRTDAP, COXFA4L2, TCIM, CLDN4, A2M, KIAA1217, SACK1B, GBP6, IL36RN, BNC1, ALDH3A1, TACC2, SACK1A, GNG12, KLK7, DCN, AKR1B10, CD276, HR, CNTNAP3, EHF, SLC1A3, GJA1, SOX2, KLF5, EVPL, CPE, MMP2, DIO2, TP63, PHF24, F2RL1, SFN, TMPRSS11D, FRMD6, SNAI2, SFRP1, COL1A1, GPR87, BCAM, COL1A2, NPNT, PRRX1, IL36G, RASSF9, CHST3, SPRR2B, C1S, PPP2R2C, ANTXR1, FOXE1, GRHL3, LRIG3, CDH1, TYMS, CDH11, CRYAB, HSPA4L, TMPRSS4, TNS4, EFEMP1, INHBA, SACK1C, SERPINB13, LAMB1, ATP1B1, ST6GALNAC2, IL1A
Column: etat-04-1002143_sup_1.xlsx-Table_S3-Tumor-related_genes; etat-04-1002143_sup_1.xlsx-Table_S3-Unnamed_1

Paper: PMC10344902
